Paper: PMC5780437
Source: Rummagene, which extracts columns of genes from supplementary tables. Genes are given as human symbols even where the study used another organism, and not in the table's order.

Column: fimmu-09-00001.nxml--Gene
Caption: Melbourne, VIC, Australia was used to reverse-transcribe up to 1,000 ng total RNA. cDNA (**2**)  Primers used for qPCR characterizing monocytesArg-1iNOSCD206IL-6CD115STAT3STAT6IL-6Rβ-Actin
Genes (6): IL6, STAT6, CSF1R, IL6R, MRC1, STAT3
